Paper: PMC7411263
Gene lists read by software from the paper's tables and supplementary files (Rummagene). Names were converted to human gene symbols, whatever the organism studied; row order is not kept.

Column: Table_3.xlsx-Sheet1-Unnamed_1
Caption: and energy metabolism, which are highly related to high-altitude acclimatization according to previous studies (**Supplementary Table S3**)  High-confidence target genes participated in high-altitude-related response according to the literature  Click here for additional data file
Genes (53): ACSL1, ACVR1B, ATM, BRCA1, CAV1, CAV2, CCND1, CCNE1, CCNG1, CDK6, CDKN1B, CDKN1C, CEBPA, CPT1A, CROT, ESRRG, FADD, FOXA2, GABPA, HGS, HOXA5, IGF1R, INSR, IRS2, ISCU, JAK2, LMO2, MEOX2, MSH2, MTPN, MYB, ONECUT2, OSBPL8, PDCD4, PDPK1, PEA15, PIK3R1, PIK3R2, PPARD, PPM1D, PTEN, PTPN13, RAB27A, RAD23B, RAD52, SIRT6, SLC16A1, SLC7A1, SPRED1, STXBP1, TP63, USP1, VAMP2
